Paper: PMC8263711
Gene lists read by software from the paper's tables and supplementary files (Rummagene). Names were converted to human gene symbols, whatever the organism studied; row order is not kept.

Column: 41598_2021_93570_MOESM3_ESM.xlsx-VolcanoPlot_SuppTable2-Supplementary_Dataset_File_S3_-_Volcano_plot_subset_of_differentially_expressed_genes_associated_with_kidney_proximal_tubules
Caption: Supplementary Information 3
Genes (317): ABCA3 ABCC4 ABHD16B ABHD4 ACBD4 ACER3 ACSF2 ACTR1B ADAMTS14 AEBP1 AEN AFP AGO4 AGPAT4 AHCTF1 AKAP10 AKR1B10 AKR1C1 AKR1C2 AKR1C3 AKT1S1 ALDH3A2 ALOX5 AMOTL1 ANKRD34B ANO8 ARC ARL4D ARMC9 ARMCX1 ASRGL1 ATP11A ATP6V1A B4GALNT1 BCCIP BEAN1 BIVM BMI1 BNC2 BRD2 BST1 C14orf132 C8orf34 CABYR CACNB3 CARD11 CASS4 CBS CBX4 CD274 CD47 CDH24 CDKN1A CEBPZ CELF2 CHD8 CKB CLCN2 CLDN4 CLEC4E CNNM4 COL12A1 COL1A1 CREM CTPS2 CTR9 CX3CL1 CYP27C1 CYP4F11 CYP4F3 DAPP1 DENND2A DENND5A DGLUCY DHRS1 DHRS12 DLL4 DMKN DNAJB4 DNM1 DNTTIP2 DPP9 DUSP15 DUSP8 EAF1 EIF5 ELF3 ELFN2 ELOA EPHX1 ERC2 F2RL2 FBLIM1 FBXL2 FBXO22 FBXO30 FDXR FKBP4 FSTL3 FTL GAD1 GALNT6 GAS6 GCLC GCLM GCM1 GDA GDF11 GEMIN5 GLA GLE1 GNG2 GPAT3 GPATCH3 GPATCH4 GPC5 GRAMD4 GSDMD GXYLT1 HABP2 HAP1 HPGD HPSE HRCT1 HS1BP3 HSP90AA1 HSPA4L IFFO2 IL32 ILDR2 ISG20L2 ITGAV ITGB4 JAKMIP3 JPH2 KCNJ2 KDM2A KDM4D KEAP1 KLF12 LACC1 LARGE1 LGR5 LYPD1 LZTS2 LZTS3 MACC1 MAMLD1 MAP3K14 MDM2 MEPCE METTL16 MGAM MICAL3 MMP7 MMS19 MON1A MT1X MTF1 MTMR2 MYO1E MYO5B MYO6 NADK2 NAT10 NAV1 NAV3 NCDN NGFR NNT NOTCH3 NPEPPS NRAP NUDCD3 NUDT16 NUP153 ODC1 ONECUT2 OSGIN1 OSGIN2 PCBP4 PCLO PDCD4 PDE1C PDZD7 PDZK1 PDZK1IP1 PHLDA2 PIWIL2 PLAU PLCD1 PLD2 POLR2A PPDPF PPIF PPM1H PPP4R3A PREX2 PROS1 PRPF4 PRPSAP2 PRSS22 PXYLP1 PYGM QSOX2 RAB11FIP1 RAB29 RAB31 RBPMS RDH10 RGS16 RHOQ RIMS3 RNF144A RNF25 RNF40 RPAP1 RPS6KL1 RRAGB RRP12 RXYLT1 SAA2 SACK1F SAMD12 SCRIB SDSL SEC11C SEPTIN8 SFN SFXN3 SGIP1 SH3TC1 SH3YL1 SHH SHTN1 SLC15A1 SLC16A14 SLC16A6 SLC16A7 SLC30A6 SLC34A2 SLC35F5 SLC38A11 SLC3A2 SLC43A2 SLC44A2 SLC44A5 SLC5A6 SLC7A11 SMARCC1 SMYD2 SNAP25 SOX4 SQSTM1 SRXN1 SSH3 STK33 STX2 STX7 SUCLG2 SUPV3L1 SYNGR3 SYTL2 TACC1 TDP2 TEAD2 TENT5C TFIP11 TGS1 TLCD1 TMEM132A TMEM178A TMEM44 TMTC3 TNFRSF10A TNFRSF10D TOP6BL TPM1 TPRN TRIM26 TRIM47 TRIM65 TRIOBP TRIP12 TRMT10A TRMT1L TRPM8 TTI1 TUBA1A TWNK TXN TXNRD1 TYW3 UGDH UNC5A UNKL USP7 WDR26 WDR53 WIPF1 WNT9A XPO1 XPO6 ZBTB8A ZC3H18 ZFR ZNF101 ZNF142 ZNF365 ZNF433 ZNF44 ZNF442 ZNF45 ZNF713 ZNF746 ZNF844 ZNF85

Column: 41598_2021_93570_MOESM3_ESM.xlsx-VolcanoPlot_SuppTable2-Unnamed_7
Caption: Supplementary Information 3
Genes (317): ABCA3 ABCC4 ABHD16B ABHD4 ACBD4 ACER3 ACSF2 ACTR1B ADAMTS14 AEBP1 AEN AFP AGO4 AGPAT4 AHCTF1 AKAP10 AKR1B10 AKR1C1 AKR1C2 AKR1C3 AKT1S1 ALDH3A2 ALOX5 AMOTL1 ANKRD34B ANO8 ARC ARL4D ARMC9 ARMCX1 ASRGL1 ATP11A ATP6V1A B4GALNT1 BCCIP BEAN1 BIVM BMI1 BNC2 BRD2 BST1 C14orf132 C8orf34 CABYR CACNB3 CARD11 CASS4 CBS CBX4 CD274 CD47 CDH24 CDKN1A CEBPZ CELF2 CHD8 CKB CLCN2 CLDN4 CLEC4E CNNM4 COL12A1 COL1A1 CREM CTPS2 CTR9 CX3CL1 CYP27C1 CYP4F11 CYP4F3 DAPP1 DENND2A DENND5A DGLUCY DHRS1 DHRS12 DLL4 DMKN DNAJB4 DNM1 DNTTIP2 DPP9 DUSP15 DUSP8 EAF1 EIF5 ELF3 ELFN2 ELOA EPHX1 ERC2 F2RL2 FBLIM1 FBXL2 FBXO22 FBXO30 FDXR FKBP4 FSTL3 FTL GAD1 GALNT6 GAS6 GCLC GCLM GCM1 GDA GDF11 GEMIN5 GLA GLE1 GNG2 GPAT3 GPATCH3 GPATCH4 GPC5 GRAMD4 GSDMD GXYLT1 HABP2 HAP1 HPGD HPSE HRCT1 HS1BP3 HSP90AA1 HSPA4L IFFO2 IL32 ILDR2 ISG20L2 ITGAV ITGB4 JAKMIP3 JPH2 KCNJ2 KDM2A KDM4D KEAP1 KLF12 LACC1 LARGE1 LGR5 LYPD1 LZTS2 LZTS3 MACC1 MAMLD1 MAP3K14 MDM2 MEPCE METTL16 MGAM MICAL3 MMP7 MMS19 MON1A MT1X MTF1 MTMR2 MYO1E MYO5B MYO6 NADK2 NAT10 NAV1 NAV3 NCDN NGFR NNT NOTCH3 NPEPPS NRAP NUDCD3 NUDT16 NUP153 ODC1 ONECUT2 OSGIN1 OSGIN2 PALM2AKAP2 PCBP4 PCLO PDCD4 PDE1C PDZD7 PDZK1 PDZK1IP1 PHLDA2 PIWIL2 PLAU PLCD1 PLD2 POLR2A PPDPF PPIF PPM1H PPP4R3A PREX2 PROS1 PRPF4 PRPSAP2 PRSS22 PXYLP1 PYGM QSOX2 RAB11FIP1 RAB29 RAB31 RBPMS RDH10 RGS16 RHOQ RIMS3 RNF144A RNF25 RNF40 RPAP1 RPS6KL1 RRAGB RRP12 RXYLT1 SAA2 SACK1F SAMD12 SCRIB SDSL SEC11C SFN SFXN3 SGIP1 SH3TC1 SH3YL1 SHH SHTN1 SLC15A1 SLC16A14 SLC16A6 SLC16A7 SLC30A6 SLC34A2 SLC35F5 SLC38A11 SLC3A2 SLC43A2 SLC44A2 SLC44A5 SLC5A6 SLC7A11 SMARCC1 SMYD2 SNAP25 SOX4 SQSTM1 SRXN1 SSH3 STK33 STX2 STX7 SUCLG2 SUPV3L1 SYNGR3 SYTL2 TACC1 TDP2 TEAD2 TENT5C TFIP11 TGS1 TLCD1 TMEM132A TMEM178A TMEM44 TMTC3 TNFRSF10A TNFRSF10D TOP6BL TPM1 TPRN TRIM26 TRIM47 TRIM65 TRIOBP TRIP12 TRMT10A TRMT1L TRPM8 TTI1 TUBA1A TWNK TXN TXNRD1 TYW3 UGDH UNC5A UNKL USP7 WDR26 WDR53 WIPF1 WNT9A XPO1 XPO6 ZBTB8A ZC3H18 ZFR ZNF101 ZNF142 ZNF365 ZNF433 ZNF44 ZNF442 ZNF45 ZNF713 ZNF746 ZNF844 ZNF85

Column: 41598_2021_Article_93570.nxml--Gene_Symbol
Caption: Resistance transporters, MDRs dramatically change under shear stress with the treatment of FSS (Table **4**)  Significant expression of genes with importance transportation in proximal tubulesSLC43A2SLC15A1ABCA3ABCC2ABCB1ABCG2
Genes (6): ABCA3 ABCB1 ABCC2 ABCG2 SLC15A1 SLC43A2

Column: 41598_2021_Article_93570.nxml--Gene_symbol
Genes (10): ABCC2 ABCG2 CCL2 CLDN16 CLDN2 COL1A2 HPSE ITPKB MYO7B TNF

Column: 41598_2021_93570_MOESM8_ESM.xlsx-Sheet1-Unnamed_6
Caption: Supplementary Information 8
Genes (193): ABAT ABCG2 ABHD14A ACMSD ACOT11 ACSS2 ACY3 ADAP2 AFM AGMAT AGXT2 AK4 ALDH2 ALDH8A1 ALDOB ALPL AMACR AMN ANKS4B ANPEP APMAP APOE AQP11 AQP7 ASPA ASPG ASS1 BAIAP2L2 BHMT BHMT2 C1QTNF3 CACNG5 CALML4 CCR10 CHTF18 CIDEB CIDEC CMBL COTL1 CRYL1 CRYZ CSF2RB CTH CYP24A1 CYP2E1 DAO DDAH1 DECR2 DGKG DHFR DHRS7 DNAJC22 DPYS DRC9 ENPP6 ESPN FAH FAM151A FBP1 FMO1 FMO3 FMO4 G0S2 G6PC1 GALNT14 GATM GC GCLC GEMIN6 GLYAT GLYCTK GNG13 GPX3 GRHPR GSS GSTA1 GSTA2 HAAO HAO2 HGD HNF4A HNMT HPD HSD11B1 HYKK IGFBP4 IL33 INMT ITGA7 IYD KCNJ15 KHK KMO MDK MEP1A MEP1B METRN MIOX MRAP MSRB1 NAT8 NEURL2 NME4 NOX4 OLFML1 OSGIN1 PAH PCK1 PDZK1 PFN3 PLA2G6 PM20D1 PPIC PREPL PROC PRODH2 PTER PTPRN QDPR QPRT RBP1 RBP4 RDH16 RESP18 RGN RPP25 SERPINC1 SFXN1 SLC13A1 SLC13A2 SLC13A3 SLC16A14 SLC16A2 SLC16A4 SLC17A1 SLC17A3 SLC22A1 SLC22A12 SLC22A13 SLC22A2 SLC22A6 SLC22A8 SLC23A1 SLC23A3 SLC25A45 SLC26A1 SLC27A2 SLC29A3 SLC30A2 SLC34A1 SLC34A3 SLC35D1 SLC38A3 SLC39A8 SLC3A1 SLC47A1 SLC51A SLC5A10 SLC5A11 SLC5A12 SLC5A2 SLC6A13 SLC6A19 SLC7A13 SLC7A9 SOD3 SORD SPINK1 SPP2 SULT1B1 SUSD2 SUSD3 SYCE1 SYCE2 SYCP3 TFF3 TGFBI THNSL2 TMEM106A TMEM252 TMIGD1 TMLHE TMT1B TNIP1 TPMT TRPV1 TST TTC36 UPB1 XDH XPNPEP2 XYLB ZBTB5

Column: 41598_2021_93570_MOESM4_ESM.xlsx-VolcanoPlot_GWAS-Unnamed_1
Caption: Supplementary Information 4
Genes (147): ADAMTS16 ADCY8 AFF3 AGMAT AGXT AHRR ALB ALDOB APOE AQP4 ASGR1 B3GNT4 BCL2 BNC2 BRINP1 C2 CACNA1A CCSER1 CD34 CDC42BPG CDH23 CDON CELA2A CELF2 CHD5 CLDN14 CNTN4 COL11A1 COL4A2 COXFA4L3 CRIP3 CUX2 CYP1A1 CYP27C1 CYP2C19 DLGAP2 DLGAP3 DNAH3 DUSP9 ELMO1 FGFR2 FLT3 FRMD5 GADD45G GIPC2 GJA1 GRHL1 GSG1 HABP2 HAO2 HLA-DQB1 HPD IGF2 IGFBP2 IGFBP3 IL33R IL36R INHBC INSR JPH2 KALRN KCNQ1 KIAA0319 KIRREL2 KLF15 KLK3 LRMDA LRP1B LRP8 LRRC10B LRRN2 LTK MACROD2 MAF MAP3K7CL MARVELD3 MYH7B MYOM1 MYPN NDST3 NEB NEGR1 NPNT NPR3 NRG1 NRXN3 NYAP2 OTOGL PCK1 PDE1A PDE4C PKD2L1 PLCL1 PLPPR3 PROM1 PRSS23 PSCA PTGER4 RASGRP1 RPH3A RPL3L SACK1A SERPINA5 SHH SLC14A2 SLC15A1 SLC17A4 SLC22A16 SLC26A4 SLC44A5 SLC47A1 SLC4A1 SLC5A11 SLC6A13 SLC6A20 SLC9A4 SLCO1A2 SLIT2 SORL1 SPI1 STAB1 SUCNR1 SYN2 TAT TBX1 TBX2 TEX14 THSD7A THSD7B TLL1 TM4SF4 TMEM171 TMEM229B TNFRSF11B TNXB TP63 TPM1 TRPV4 TSGA10IP UNC5CL UNC80 VIL1 WDR87 WNT9A XDH ZAR1L ZNF713
